Paper: PMC11322870
Gene lists read by software from the paper's tables and supplementary files (Rummagene). Names were converted to human gene symbols, whatever the organism studied; row order is not kept.

Column: 1672-9145-2024-56-7-1011.nxml--Gene
Genes (7): FOXP3, GAPDH, KIF5A, LDHA, PGK1, PKM, SLC2A1
